Source: Rummagene, which extracts columns of genes from supplementary tables. Genes are given as human symbols even where the study used another organism, and not in the table's order.

Genes (215): ATF2, ATOH7, BARHL1, BARHL2, BARX1, BARX2, BHLHE22, BHLHE23, BSX, CDX1, CDX4, CEBPB, CEBPE, CREB1, DLX5, DLX6, DMRTA2, DRGX, DUX4, DUXA, ELF3, ELF5, EMX1, EMX2, EN1, EN2, ESX1, ETS2, ETV1, EVX1, EVX2, FOXA1, FOXA2, FOXA3, FOXB1, FOXC1, FOXC2, FOXD1, FOXD2, FOXG1, FOXI1, FOXK2, FOXL1, FOXO3, FOXO4, FOXO6, FOXP1, FOXP3, GATA1, GATA2, GATA3, GATA5, GFI1, GLI2, GLI3, GSC, GSC2, GSX1, GSX2, HAND2, HES1, HESX1, HIF1A, HLTF, HMBOX1, HOXA1, HOXA10, HOXA2, HOXA4, HOXA5, HOXA6, HOXA7, HOXA9, HOXB13, HOXB2, HOXB3, HOXB4, HOXB5, HOXB6, HOXB7, HOXB8, HOXB9, HOXC10, HOXC11, HOXC12, HOXC13, HOXC4, HOXC8, HOXC9, HOXD10, HOXD11, HOXD12, HOXD3, HOXD4, HOXD8, HOXD9, ISX, JUN, KLF10, KLF11, KLF5, LBX1, LBX2, LHX1, LHX5, LHX6, LHX9, LIN54, LMX1A, MEF2C, MEIS1, MEIS2, MEIS3, MEOX1, MEOX2, MIXL1, MNX1, MSANTD3, MSGN1, MSX1, MSX2, MXI1, MYB, NEUROD2, NEUROG1, NEUROG2, NFAT5, NFATC1, NFATC2, NFATC3, NFATC4, NFIX, NFYB, NKX2-3, NKX2-8, NKX6-1, NKX6-2, NKX6-3, NOTO, NR1I3, NR2C1, NR2F1, NR4A1, NR4A2, NRF1, OLIG1, OLIG2, OLIG3, OSR1, OTX1, PAX4, PBX2, PDX1, PHOX2A, PHOX2B, PITX1, PITX2, POU2F2, POU2F3, POU3F1, POU3F2, POU3F4, POU5F1B, POU6F2, PROP1, PRRX1, PRRX2, RAX, RFX7, RHOXF1, RORC, RUNX1, RUNX2, RUNX3, SCRT1, SCRT2, SHOX, SOX10, SOX15, SOX18, SOX2, SOX4, SOX8, SOX9, SREBF1, SREBF2, SRY, STAT1, STAT3, TBP, TBX1, TBX15, TBX18, TBX2, TBX3, TBX4, TBX5, TBX6, TCF7L2, TCFL5, TEAD3, TFE3, TFEB, THAP1, TLX2, VAX1, VAX2, VDR, VENTX, VEZF1, VSX1, VSX2, ZBTB26, ZNF354C, ZNF384
Column: MEN-22-2685-s001.xlsx-Table_S5_bmpr1ba-snp-annotation-Unnamed_12
Caption: Primers to bmpr1ba, eef1a1 and ubq were designed in Primer3 using Geneious (https://www.geneious.com) (Table **S1**)  Table S1 Primers used for real‐time quantitative PCR.Table S2. Size (in bp) of chromosome‐level scaffolds.Table S3. Single nucleotide polymorphism (SNP) count and genomic position on annotated genes within the putative sex determining region of chromosome 9.Table S4. Enrichment analysis of GO terms associated with annotated genes in the putative sex determining region of chromosome 9.Table S5. Single nucleotide polymorphism (SNP) count and position on the bmpr1ba gene.Table S6. Genomic locations of the bmpr1ba gene in Pacific halibut, Atlantic halibut, half‐smooth tongue sole, turbot, Japanese flounder and Senegalese sole. Genomic information was extracted from the National Center for Biotechnology Information (NCBI)  Click here for additional data file

Paper: PMC9541706
